Source: Rummagene, which extracts columns of genes from supplementary tables. Genes are given as human symbols even where the study used another organism, and not in the table's order.

Genes (14): AAAS, ACAP1, ACTB, ACTN1, ACTN2, ACTN3, ACTN4, ANP32E, ARMC6, ARNT, ATG5, ATXN10, BOP1, CAPZB
Column: tcr-15-9-676-supplementary.pdf-0-Gene_symbol

Genes (15): CD2AP, CD80, CD96, CHCHD3, CHD4, CNOT1, CXCL13, DBN1, DHX9, DSTN, EBLN2, EPAS1, FANCI, FLNA, FLNB
Column: tcr-15-9-676-supplementary.pdf-1-CD276

Genes (15): GLUD1, GTF2I, GYS1, HNRNPA3, HNRNPH1, HNRNPH2, HNRNPH3, HNRNPM, HNRNPU, IL2RG, INF2, IPO4, IPO7, IQGAP1, LGALS13
Column: tcr-15-9-676-supplementary.pdf-2-FLNC

Genes (15): LY96, ME1, MRPS17, MSH3, MYH1, MYH10, MYH11, MYH13, MYH14, MYH2, MYH3, MYH4, MYH6, MYH7, MYH7B
Column: tcr-15-9-676-supplementary.pdf-3-LRPPRC

Genes (15): MYH9, MYL6, MYL6B, NCKAP1, NDUFA10, NDUFA11, NDUFB10, NDUFB11, NDUFB6, NDUFC1, NDUFS1, NDUFS2, NIPBL, NLN, NSUN2
Column: tcr-15-9-676-supplementary.pdf-4-MYH8

Genes (15): OXSM, PCBP1, PCBP2, PCBP3, PDLIM1, PML, PPIH, PPM1F, PRC1, PRDX1, RNH1, RPA1, RPN1, RRP1, RUFY1
Column: tcr-15-9-676-supplementary.pdf-5-NUBPL

Genes (15): CNOT12, SAFB2, SAMM50, SART3, SCO2, SLC3A2, SLC7A11, SMPD4, SOX17, SQSTM1, STRAP, TARDBP, TLN1, TLN2, TPK1
Column: tcr-15-9-676-supplementary.pdf-6-SAFB

Genes (5): GAPDH, NCKAP1, PCBP2, RNH1, SMPD4
Column: tcr-15-9-676-supplementary.pdf-8-Gene

Genes (19): AAAS, ACAP1, ACTB, ACTN1, ACTN3, ANP32E, ATG5, ATXN10, BOP1, CAPZB, CD276, CD2AP, CHCHD3, DBN1, DHX9, DSTN, FANCI, FLNC, GLUD1
Column: tcr-15-9-676-supplementary.pdf-9-Gene_Symbol

Genes (17): HNRNPM, HNRNPU, IPO7, LRPPRC, ME1, MYH6, MYL6, MYL6B, NCKAP1, PCBP2, PPIH, PPM1F, PRC1, PRDX1, RNH1, RUFY1, SAMM50
Column: tcr-15-9-676-supplementary.pdf-10-HNRNPH_1

Genes (5): SLC3A2, SLC7A11, SMPD4, STRAP, TARDBP
Column: tcr-15-9-676-supplementary.pdf-11-SART3

Genes (15): BOP1, CAPZB, DHX9, FANCI, FLNC, HNRNPH1, HNRNPM, HNRNPU, INF2, IPO7, LRPPRC, ME1, MYL6B, NCKAP1, PCBP2
Column: tcr-15-9-676-supplementary.pdf-13-ATG5

Genes (6): PRDX1, RNH1, SLC7A11, SMPD4, STRAP, TARDBP
Column: tcr-15-9-676-supplementary.pdf-14-PPIH

Paper: PMC13657825
